Source: Rummagene, which extracts columns of genes from supplementary tables. Genes are given as human symbols even where the study used another organism, and not in the table's order.

Genes (14): RPS25, RPS27, RPS24, RPS26, RPS18, FAU, RPS15, RPS28, RPS23, RPS16, RPS17, HTR1E, RPS19, RPS29
Column: bmjopen-2023-081331.draft_revisions.pdf-70-Unnamed_0

Paper: PMC11086465
